Gene lists read by software from the paper's tables and supplementary files (Rummagene). Names were converted to human gene symbols, whatever the organism studied; row order is not kept.

Genes (84): ACO2, ALDOC, ATP5F1A, ATP5F1B, ATP5ME, ATP5MF, ATP5PB, ATP5PF, COX4I1, COX6A1, COXFA4, CS, CYC1, CYCS, DLST, EMB, ENO1, ENO3, FH, GPI, HAGH, HAGHL, IDH2, IDH3A, IDH3G, LDHA, LDHB, LDHC, LDHD, MDH2, MRS2, NDUFA3, NDUFA6, NDUFA8, NDUFA9, NDUFAB1, NDUFAF1, NDUFB1, NDUFB2, NDUFB3, NDUFB5, NDUFB6, NDUFB8, NDUFB9, NDUFC2, NDUFS1, NDUFS2, NDUFS3, NDUFS5, NDUFS6, NDUFV1, NDUFV2, NDUFV3, OGDH, PER2, PFKFB2, PFKL, PFKM, PFKP, PGAM1, PGD, PGK1, PNKD, PRPS2, RBKS, RPEL1, RPIA, SDHA, SDHB, SDHD, SLC16A3, SLC16A7, SLC16A8, SUCLA2, SUCLG1, TIGAR, TPI1, UQCR10, UQCR11, UQCRC1, UQCRC2, UQCRFS1, UQCRH, UQCRQ
Column: pbio.3003619.s031.xlsx-Figure_2B-gene_symbol

Genes (109): ACACB, ACO2, ADPGK, ALDOA, ALDOC, ATP5F1A, ATP5F1B, ATP5F1C, ATP5F1D, ATP5ME, ATP5MF, ATP5PB, ATP5PF, ATP5PO, COX4I1, COX5A, COX6A1, COX6C, COX7A2L, COX7B, COX7C, COX8A, COXFA4, CS, CYC1, CYCS, DLST, EMB, ENO1, ENO2, ENO3, FH, GATD1, GPI, HAGH, HAGHL, IDH2, IDH3A, IDH3B, IDH3G, LDHA, LDHB, LDHC, LDHD, MDH2, MRS2, NDUFA10, NDUFA3, NDUFA6, NDUFA7, NDUFA8, NDUFA9, NDUFAB1, NDUFAF1, NDUFB1, NDUFB2, NDUFB3, NDUFB5, NDUFB6, NDUFB7, NDUFB8, NDUFB9, NDUFC1, NDUFC2, NDUFS1, NDUFS2, NDUFS3, NDUFS5, NDUFS6, NDUFS7, NDUFV1, NDUFV2, NDUFV3, OGDH, PER2, PFKFB2, PFKL, PFKM, PFKP, PGAM1, PGAM2, PGD, PGK1, PGLS, PNKD, PRPS2, RBKS, RPE, RPEL1, RPIA, SDHA, SDHB, SDHC, SDHD, SLC16A3, SLC16A7, SLC16A8, SUCLA2, SUCLG1, TALDO1, TIGAR, TPI1, UQCR10, UQCR11, UQCRC1, UQCRC2, UQCRFS1, UQCRH, UQCRQ
Column: pbio.3003619.s031.xlsx-S9B_bottom_left-gene_symbol

Paper: PMC12875592
